Paper: PMC13731662
Gene lists read by software from the paper's tables and supplementary files (Rummagene). Names were converted to human gene symbols, whatever the organism studied; row order is not kept.

Column: 41420_2026_3289_MOESM2_ESM.xlsx-Table_S1-Mass_Spectrum_resluts_of_protein_lysates_form_SNORD18B_C_RNA_pulldown
Genes (334): A2ML1, ADAR, ADARB1, ALB, ALDOA, ALOX12B, ALYREF, ANXA1, ANXA2, APEX1, ARG1, ATP5F1A, ATP5F1B, ATP5PD, ATP5PF, AZGP1, BANF1, BCLAF1, BLMH, BMS1, BUB3, C11orf98, C1orf35, C9, CALML5, CAPN1, CAPRIN1, CASP14, CAT, CIRBP, CNBP, COX5A, CPNE3, CTSB, CTSD, DAZAP1, DCD, DDB1, DDX17, DDX21, DDX5, DDX6, DEK, DHX15, DHX30, DHX36, DHX9, DKC1, DLST, DNAJC8, DSC1, DSC3, DSG1, DSP, EBNA1BP2, ECM1, EDF1, EEF1A2, EEF1B2, EEF1D, EEF1G, EEF2, EFTUD2, EIF2AK2, EIF4A3, ELAVL1, ERH, ESRP1, ESRP2, EWSR1, EZR, FAM120A, FAU, FBL, FEN1, FGG, FLG2, FUBP1, FUBP3, FUS, FXR1, G3BP1, GAPDH, GNL2, GNL3, GRSF1, GRWD1, GTPBP10, GTPBP4, GTPBP8, H1-10, H4C1, HBB, HBS1L, HDLBP, HMGA1, HMGA2, HMGB2, HMGB3, HMGN1, HNRNPA0, HNRNPA1, HNRNPA1L2, HNRNPA2B1, HNRNPA3, HNRNPAB, HNRNPC, HNRNPD, HNRNPDL, HNRNPF, HNRNPH1, HNRNPH2, HNRNPH3, HNRNPK, HNRNPL, HNRNPM, HNRNPR, HNRNPU, HNRNPUL1, HP1BP3, HSPA8, HSPA9, HSPB1, HSPD1, HSPE1, IFIT5, IGF2BP2, IGF2BP3, ILF2, ILF3, IQGAP1, JUP, KHDRBS1, KHSRP, KPLCE, KRT1, KRT10, KRT12, KRT14, KRT16, KRT18, KRT2, KRT20, KRT3, KRT5, KRT77, KRT78, KRT8, KRT80, KRT9, LARP1, LARP7, LORICRIN, LRPPRC, LRRC59, LSG1, LSM2, LSM3, MAGEB2, MATR3, MCCC2, MDH2, MOV10, MSI2, MSN, MTERF3, MTG1, MYBBP1A, NCCRP1, NGRN, NHP2, NIP7, NKRF, NMT1, NOLC1, NONO, NOP56, NPM1, NUCLEOLIN, PA2G4, PABPC1, PABPC4, PABPN1, PARP1, PCBP2, PFN1, PGAM5, PHB1, PHB2, PHF5A, PKP1, PLCB3, PPIB, PRDX1, PRDX2, PRKDC, PRKRA, PRPF8, PSIP1, PSMA1, PTBP1, PURA, PURB, RACK1, RAN, RBM10, RBM3, RBM39, RBMS1, RBMX, RCC1, RCC2, RDX, RO60, RPL10, RPL10A, RPL11, RPL12, RPL13, RPL14, RPL15, RPL17, RPL18, RPL19, RPL22, RPL23, RPL27, RPL27A, RPL28, RPL29, RPL3, RPL30, RPL32, RPL34, RPL36, RPL38, RPL4, RPL5, RPL6, RPL7, RPL7A, RPL8, RPLP2, RPS11, RPS13, RPS15A, RPS16, RPS18, RPS19, RPS2, RPS20, RPS25, RPS28, RPS3A, RPS6, RPS7, RPS8, RPSA, RTCA, S100A10, S100A11, S100A13, S100A14, S100A16, S100A4, S100A7, SARNP, SEPTIN7, SEPTIN9, SERBP1, SERPINB12, SF1, SF3B1, SF3B2, SF3B3, SF3B6, SFPQ, SLC25A1, SLC25A3, SLC25A5, SLC25A6, SLC2A1, SLIRP, SND1, SNRPD2, SNRPD3, SNU13, SRP14, SRP9, SRPK1, SRRM2, SRSF1, SRSF2, SRSF3, SRSF4, SRSF6, SRSF7, SRSF9, SSB, STAU1, STAU2, STRBP, SUB1, SYNCRIP, TADA2B, TAF15, TARBP2, TCOF1, TENT4B, TFAM, TGM1, TGM3, THRAP3, TMPO, TOGARAM2, TOP1, TRA2A, TRA2B, TUBB, TXN, U2AF2, U2SURP, UPF1, VARS1, XRN2, YBX1, YBX3, ZC3HAV1, ZCRB1, ZFP91, ZFR, ZNF207, ZNF346, ZNF385A
